Paper: PMC5342048
Gene lists read by software from the paper's tables and supplementary files (Rummagene). Names were converted to human gene symbols, whatever the organism studied; row order is not kept.

Column: oncotarget-07-74227-s002.docx-0-Supplementary_Table_1_Rare_non-synonymous_variants_in_21_genes_associated_with_hereditary_predisposition_for_pancreatic_breast_and_ovarian_cancers_3
Caption: and ureter cancer. We also classified six mutations into variants of unknown significance (VUS) (**Supplementary Table S1**)
Genes (5): ATM BRCA1 MUTYH NBN RAD50
